Source: Rummagene, which extracts columns of genes from supplementary tables. Genes are given as human symbols even where the study used another organism, and not in the table's order.

Genes (33): ANK1, PSEN1, DIP2A, SNCA, GPNMB, ABCA7, GRN, CREB1, TBXA2R, DNMT1, SORBS3, NFKB1, HLA-DRB5, SLC24A4, SORL1, TMEM59, TREM2, SERPINF1, MTHFR, RHBDF2, DUSP22, APP, DUSP6, C9orf72, BDNF, IGFBP7, SPTBN4, MT-ND1, BIN1, MT-CO2, SELENOW, STX1B, SERPINF2
Column: mp2016242a.nxml--Gene
Caption: these disorders, several other alterations common to some of them have been described before (**Tables 1**)  DNA (hydroxy)methylation alterations in dementia (human brain studies only)ABCA7ANK1APPBDNFBIN1C9orf72COX2CREBDIP2ADNMT1DUSP22DUSP6GPNMBGRNHLA-DRB5IGFBP7MT-ND1MTHFRNF-kBPARK16/lq32PSEN1RHBDF2SEPW1SERPINF1SERPINF2SLC24A4SNCASORBS3SORL1SPTBN4STX1BTBXA2RTMEM59TREM2

Paper: PMC5378809
